Paper: PMC8444560
Source: Rummagene, which extracts columns of genes from supplementary tables. Genes are given as human symbols even where the study used another organism, and not in the table's order.

Column: CTM2-11-e539-s007.xlsx-supplementary_Table_S6-Unnamed_1
Caption: gene set and NF‐κB gene set, as well as MYC‐targeted and TET2‐targeted genes (Table **S7**)  SUPPORTING INFORMATION  Click here for additional data file
Genes (48): CTHRC1, FRMD8, RECK, WNT5B, ABTB2, PSMC5, LRPPRC, TNFRSF4, SNX18, TMEM64, CHIA, TAMALIN, SPTBN1, APC, PRDM15, POU5F1, RASGRP1, IL10, GPC5, NAMPT, ADAD2, FZD2, DEFB114, DKK3, CARD18, CSNK1G3, CDH3, CEBPB, MAPK14, MITF, F2R, LRP4, APOA1, CLEC6A, PFDN5, PSME2, FEZ1, UBE2B, SOX2, LGR4, WNT9B, TRIP13, WNT3A, PIK3R1, NLRP2, OSM, TMEM106A, PSMA7

Column: CTM2-11-e539-s007.xlsx-supplementary_Table_S6-Unnamed_2
Caption: gene set and NF‐κB gene set, as well as MYC‐targeted and TET2‐targeted genes (Table **S7**)  SUPPORTING INFORMATION  Click here for additional data file
Genes (48): LZTS2, LRP6, LRRK2, P2RX7, EZR, AIM2, LIMD1, RNF146, SFRP1, IL26, C5AR2, XIAP, FZD5, NLRP3, CSTF3, NR1D2, CSF1R, PTEN, BAMBI, IL17A, SOX4, GRSF1, PSMB1, FGFR2, NOTUM, SRC, SFRP4, FEZ1, CDK14, F2RL1, KDM6A, LGR4, HTR2B, SRF, DKK2, FERMT1, TMEM170B, FRMD4A, DLX5, TRPV4, CARD11, ADAM8, BATF, PSMD11, CEBPD, ALOX15B, MLLT3, PSMC6

Column: CTM2-11-e539-s007.xlsx-supplementary_Table_S6-Unnamed_3
Caption: gene set and NF‐κB gene set, as well as MYC‐targeted and TET2‐targeted genes (Table **S7**)  SUPPORTING INFORMATION  Click here for additional data file
Genes (48): BATF3, MATR3, UBAC2, KREMEN2, LRP5, ZNF793, SCYL2, OTULIN, SYK, TCIRG1, ANKRD6, VCP, TNFRSF21, MBP, CRIP2, SFRP2, GLDC, FCGR2B, PIN1, TRIM27, PYDC2, CUL3, IL17RC, WNT5A, PAEP, OSM, PTK7, SSTR2, CHUK, INS, PPM1N, NRARP, PSMB2, PRKCZ, ASPM, CSNK1A1L, IL27RA, APBB2, SOCS3, DVL1, PTGER4, INVS, ABL1, HTATIP2, APOA2, SOX9, PSMD1, AXIN1

Column: CTM2-11-e539-s007.xlsx-supplementary_Table_S6-Unnamed_4
Caption: gene set and NF‐κB gene set, as well as MYC‐targeted and TET2‐targeted genes (Table **S7**)  SUPPORTING INFORMATION  Click here for additional data file
Genes (47): CARD16, PTGES3, CRP, AXIN2, RGS16, SOSTDC1, PSMB3, SFRP4, MDK, CSNK1G1, SEMA5A, PSMD2, DACT3, NFKB1, XBP1, ULK2, CD34, LMBR1L, B3GNT7, DEPP1, SOX10, IRF3, MCOLN2, PSMB11, GRPEL1, RSPO2, DVL2, RSPO3, TAGLN2, MAPK3, WNT1, FOXP3, CLEC9A, STAT3, DKK1, BMAL1, DISC1, FRAT1, S100A12, HAVCR2, SFPQ, PLEKHA4, NLRP10, ZBED2, KCTD15, FCN1, TLR6

Column: CTM2-11-e539-s007.xlsx-supplementary_Table_S6-Unnamed_5
Caption: gene set and NF‐κB gene set, as well as MYC‐targeted and TET2‐targeted genes (Table **S7**)  SUPPORTING INFORMATION  Click here for additional data file
Genes (46): RPL7L1, NKD1, NID1, TMEM266, DHX9, WNT2, VPS35, DVL3, MAPK11, HCK, HECW1, MIF, APOE, PTPRU, ITGAV, IFT20, FZD1, DCLK2, PSMD3, NKX2-5, TGM1, BTN2A2, PPP1R11, ZBTB7B, C1QTNF3, DMBT1, TSLP, ANGPT1, WWTR1, GAPDH, ZNF350, WNT4, HMGB1, BBS5, FFAR4, CHD8, SRC, S100A13, COL1A1, PSMB4, GPC3, FGR, TNFRSF8, LRRK1, SFRP5, ATG5

Column: CTM2-11-e539-s007.xlsx-supplementary_Table_S6-Unnamed_6
Caption: gene set and NF‐κB gene set, as well as MYC‐targeted and TET2‐targeted genes (Table **S7**)  SUPPORTING INFORMATION  Click here for additional data file
Genes (47): FAN1, HOMER2, G3BP1, MMP8, IL4I1, CRTAM, IFNA2, CD36, PYDC1, MESP1, NKD2, SAA1, SOCS1, EDA, CTNNB1, TBL1XR1, FOXO1, TRIM16, SCLY, TLR1, CCAR2, HSP90AB1, RBMS3, DHX36, NLRP1, NOTCH1, FZD4, PSMB5, CIDEA, ITGB6, TMEM109, SOX17, PYGO2, LYPD6, TRH, ADGRA2, LGALS9B, CFAP46, RAB29, CD22, PSMD4, IL1R2, WNT3, STK3, IGFBP1, TLR8, NLE1

Column: CTM2-11-e539-s007.xlsx-supplementary_Table_S6-Unnamed_7
Caption: gene set and NF‐κB gene set, as well as MYC‐targeted and TET2‐targeted genes (Table **S7**)  SUPPORTING INFORMATION  Click here for additional data file
Genes (46): AKAP12, PTPRO, AGER, FZD6, GLI1, IL2RA, PSMD5, LRRC32, PSMB6, PANX2, WNT5A, IGFBP2, SSC5D, FZD5, SULF2, FZD3, JOSD1, HYAL2, MYC, SGK1, CARD8, CTNND1, PYGO1, TBX18, TLR2, VEGFA, SHH, EGF, KARS1, C1QTNF4, TMEM198, STK4, GHRL, LYPLA2, IFNG, RASGRP1, CCL1, FCRL4, TRPM4, MMP12, ROR2, KANK1, POSTN, DIXDC1, TMPRSS6, PSME3

Column: CTM2-11-e539-s007.xlsx-supplementary_Table_S6-Unnamed_8
Caption: gene set and NF‐κB gene set, as well as MYC‐targeted and TET2‐targeted genes (Table **S7**)  SUPPORTING INFORMATION  Click here for additional data file
Genes (48): AMER1, LILRB1, FZD7, IL6, PTPN22, SNRPB, PSME4, OBI1, USP50, STK11, DRD2, GBP5, LGR5, ISG15, USP8, IGFBP4, NOX5, CD244, PSMD14, GLI3, SPHK2, WNT7A, CD200, HDGF, RASSF4, C6orf58, PROP1, TNFRSF14, MKS1, TLR4, MREG, RAB5A, NPHP4, TLE6, SMURF2, PSMB7, GADD45B, PSMD7, IFNGR1, VEGFB, MAPKBP1, ZNF772, NR4A2, CCL3, EGFR, FFAR2, CTNND2, TNF

Column: CTM2-11-e539-s007.xlsx-supplementary_Table_S6-Unnamed_9
Caption: gene set and NF‐κB gene set, as well as MYC‐targeted and TET2‐targeted genes (Table **S7**)  SUPPORTING INFORMATION  Click here for additional data file
Genes (45): PSEN1, PML, CAV1, VEGFC, PTGER4, SIAH2, RHPN2, NOLC1, FARP1, ARG2, RGL1, GRAMD1B, WNT7B, PPM1A, MVK, GNAQ, PANX3, SOCS3, CD58, CCDC28B, LATS1, RGCC, IGFBP6, JADE1, AGT, TLE7, MAPK14, EGR1, SYT11, PSMD8, RARG, TBL1X, PRKN, LILRA2, GATA3, RIPK2, CCL19, GAS6, PSMB8, TMEM131L, TLR5, VTCN1, FZD8, DAB2IP, TNFAIP3

Column: CTM2-11-e539-s007.xlsx-supplementary_Table_S6-Unnamed_10
Caption: gene set and NF‐κB gene set, as well as MYC‐targeted and TET2‐targeted genes (Table **S7**)  SUPPORTING INFORMATION  Click here for additional data file
Genes (45): BTN3A2, LEP, FN1, PYCARD, FZD9, CCND2, RHEBL1, LOC728392, PSMA8, RBPJ, APC2, CYLD, CX3CL1, LATS2, CTDNEP1, WNT8A, EMD, PSMD9, BCL9L, ICAM1, PSMB9, B3GALNT1, GATA3, KLHL12, GLO1, MYO7A, SOST, PORCN, MAVS, NOS2, CCN4, TLR9, HDAC9, WLS, PSMA1, TNFAIP6, GSDMD, RUVBL1, TMSB4X, SDHAF2, TCOF1, TRIM6, AGTR2, TCF7, LCP2

Column: CTM2-11-e539-s007.xlsx-supplementary_Table_S6-Unnamed_11
Caption: gene set and NF‐κB gene set, as well as MYC‐targeted and TET2‐targeted genes (Table **S7**)  SUPPORTING INFORMATION  Click here for additional data file
Genes (47): PSMB10, CRLF2, RNF183, MAPKAPK5, TMEM88, NR1H4, CLEC4E, FRAT2, TCF7L1, TNF, ILK, LGR6, PSMD10, BTN3A1, PSMA2, LRRK2, TCF7L2, PPM1B, PA2G4, TNFRSF21, CCR7, IL10, LEF1, YAP1, DAB2, TNFAIP2, AMER3, BICC1, GREM1, MAPK1, PLPP3, LILRA5, LEP, ZIK1, RIGI, ZC3H12A, RSPO1, PRICKLE1, BANK1, GPAM, ARHGEF7, IL33, NOTCH1, WNT8B, ABCA1, CD274, BMP2

Column: CTM2-11-e539-s007.xlsx-supplementary_Table_S6-Unnamed_12
Caption: gene set and NF‐κB gene set, as well as MYC‐targeted and TET2‐targeted genes (Table **S7**)  SUPPORTING INFORMATION  Click here for additional data file
Genes (46): TNFAIP3, TLE1, NOG, CPTP, SOX7, NOTCH2, CLEC5A, LGALS9, HMHB1, SCAMP5, MCL1, NOD2, ZNF703, POMC, CSNK1A1, MAD2L2, JRK, GBP1, CDK2AP1, DACT1, PSMA3, AMER2, ISL1, BCL9, CD2, IL1A, CCR7, HDAC2, KCNN4, CD80, DAPK3, FOLR1, WNK1, CD160, EPSTI1, PDGFRL, WNT10B, LGR4, RAPGEF1, PSMD11, RPS6KB2, AMFR, ANXA1, PPP1CA, PSMC1, TRAF1

Column: CTM2-11-e539-s007.xlsx-supplementary_Table_S6-Unnamed_13
Caption: gene set and NF‐κB gene set, as well as MYC‐targeted and TET2‐targeted genes (Table **S7**)  SUPPORTING INFORMATION  Click here for additional data file
Genes (45): HMGB4, GID8, PNP, NLRC4, DDIT3, JUP, TLR10, UCK2, TSR2, SMAD3, IL1B, SLC16A9, FUZ, RUVBL2, RYK, WNT11, NPHP3, LAT2, KREMEN1, KLF4, CSNK1D, GSK3A, WNK2, PES1, TNFRSF1B, NLRP12, UBR5, CADM1, AIF1, IFI44L, SRGN, TLE2, CCNY, GLMN, DYRK2, IL36RN, EBI3, PSMC2, PSMD12, IFIH1, LPL, PSMA4, TNKS, DAAM2, ANXA4

Column: CTM2-11-e539-s007.xlsx-supplementary_Table_S6-Unnamed_14
Caption: gene set and NF‐κB gene set, as well as MYC‐targeted and TET2‐targeted genes (Table **S7**)  SUPPORTING INFORMATION  Click here for additional data file
Genes (46): SCEL, DYSF, TLE3, LRRC32, DKKL1, ETS1, PSMC3, EIF5AL1, DRAXIN, FGF9, PSMD13, SELENOK, IL17RA, SERPINB1, LRP1, IL1RAP, C5, WNT10A, SNAI2, MAPK8IP2, MCC, CHI3L1, SLC39A3, WNT2B, GSKIP, GHSR, GSK3B, USP47, ORM1, IL33R, DDX3X, CSNK1E, FZD10, PSMA5, PLK3, SDC1, TTC39C, IFIT3, MYD88, CD200R1, ZNRF3, HK1, SRPK1, LGALS9C, NHERF1, IL17RB

Column: CTM2-11-e539-s007.xlsx-supplementary_Table_S6-Unnamed_15
Caption: gene set and NF‐κB gene set, as well as MYC‐targeted and TET2‐targeted genes (Table **S7**)  SUPPORTING INFORMATION  Click here for additional data file
Genes (45): TNN, IL17F, GPRC5B, CD14, CSNK1G2, ZC3HAV1, PSME1, SNRPD3, TNKS2, PMP22, TLE5, FERMT1, LYN, MAPK8IP1, HMGB1, MDK, FGF10, RAB1A, NLRP7, BTRC, IL6, SORL1, TLE4, TWIST1, ORM2, CAPRIN2, PANX1, WNT9A, MCM7, USP18, CASP1, DKK4, FOXP1, PSMC4, IL4R, CRP, EPHB1, RNF220, PSMA6, ZBED3, HDAC1, BUB1B, SHISA6, PFKP, FRZB

Column: CTM2-11-e539-s005.xlsx-Table_S1-Table_S6_Comparison_of_EBER-positive_DLBCLs_according_to_different_cohort_in_the_genomic_anlysis
Caption: SUPPORTING INFORMATION  Click here for additional data file
Genes (54): TNFAIP3, BCL6, DDX3X, SGK1, MTOR, H1-2, TNFRSF14, TBL1XR1, TSC2, TP53, MPEG1, CARD11, ZNF608, SOCS1, PRDM1, BTG2, ATM, MYC, B2M, FAS, IRF8, KMT2C, CD58, CD79B, TMSB4X, IRF4, MAPK7, TET2, DTX1, NFKBIE, FOXO1, MYD88, ZFP36L1, DUSP2, EBF1, PTPN6, ARID1A, GNA13, PIM1, CD79A, BTG1, NOTCH1, LYN, STAT6, H1-4, EZH2, EP300, CCND3, NOTCH2, STAT3, FBXW7, CREBBP, CIITA, KMT2D
